Paper: PMC6328607 (part 5 of 15)
Gene lists read by software from the paper's tables and supplementary files (Rummagene). Names were converted to human gene symbols, whatever the organism studied; row order is not kept.

Column: 41467_2018_7987_MOESM5_ESM.xlsx-Gene-Sets-Unnamed_150
Caption: (Weighted), and Metric for ranking genes (t Test). Values represent the False Discovery Rate (-log**2**)  Supplementary Data 2
Genes (49): F3, LTF, VCAM1, RASGRF1, BLMH, RPP40, ZNF618, POSTN, PLAT, HIC1, BMP7, PDE8A, IQGAP3, TP53INP1, DAD1, CCBE1, CDCA3, AKR1D1, RAB31, SMC2, PLXNC1, UQCC2, CENPI, ZFP36L1, WNT8B, GSTM2, ELOVL6, EIF3B, MBOAT1, CTBS, NCF2, PRRG1, PLXDC2, CTH, PTPRG, FAM184A, IFT43, TAP2, CSGALNACT1, CXCL1, POU4F1, CSE1L, FGF5, CYP2B6, MAP1B, H1-1, IL6ST, KIF22, MID1

Column: 41467_2018_7987_MOESM5_ESM.xlsx-Gene-Sets-Unnamed_151
Caption: (Weighted), and Metric for ranking genes (t Test). Values represent the False Discovery Rate (-log**2**)  Supplementary Data 2
Genes (45): BMP8B, ESCO2, RDX, S100A4, LUM, PPIC, NUDT5, CSRP1, KLHL21, NPY1R, ALDH16A1, CENPW, MLANA, ZNF318, ROBO2, CCL18, PPP1R16B, WARS1, RASSF8, KMT2C, CFAP36, PGK1, TIMP3, PLAU, TMEM47, R3HCC1, EPHA1, H1-4, OPN3, IRF9, DNMT3L, TPD52L1, WNT9A, NUAK2, PMP22, FGR, PRRX1, CST3, EIF3J, GSTM3, CTBS, NCKAP1L, TAS2R60, IRF2BP2, CDCA7

Column: 41467_2018_7987_MOESM5_ESM.xlsx-Gene-Sets-Unnamed_152
Caption: (Weighted), and Metric for ranking genes (t Test). Values represent the False Discovery Rate (-log**2**)  Supplementary Data 2
Genes (47): WNT9B, PRRX1, RBM6, KDM3B, MFAP3L, EDIL3, GSTZ1, CD14, ISG20, SP7, DHFR, EIF6, MMP14, PLEK, SLC25A33, TSPAN2, IFI16, ATP1A4, CTNNB1, NPC2, NCAPG2, ALOX5AP, CUL5, GATA3, H2AC4, RHOH, PPIC, PILRB, REPS2, CDCA7L, TDRD7, CYTH1, KLRK1, FKTN, RASGRP1, MCM10, HGH1, CST6, WASF1, CPA4, PODN, CFAP263, LMCD1, LYN, ZNF395, RRP9, HMGA2

Column: 41467_2018_7987_MOESM5_ESM.xlsx-Gene-Sets-Unnamed_153
Caption: (Weighted), and Metric for ranking genes (t Test). Values represent the False Discovery Rate (-log**2**)  Supplementary Data 2
Genes (47): SPP1, RECK, CCN2, MBNL3, JAK3, SSUH2, TXNIP, NDE1, RAPGEF1, CHSY3, TRAK2, PTGER2, MYCN, ZNF44, REST, PLAA, CENPI, PTGDS, CTSO, H3-3A, PCNA, POSTN, RNF141, CDCA8, THEM6, FLOT1, NPL, RBM7, PDE1A, PIGS, M6PR, LGALS3BP, H2AC8, PRRX2, ELL2, CCDC125, CTNND1, MCM2, WNT5A, EXOSC5, POLA2, BNIP1, MTMR10, KHSRP, MRGPRX3, VWF, LAPTM5

Column: 41467_2018_7987_MOESM5_ESM.xlsx-Gene-Sets-Unnamed_154
Caption: (Weighted), and Metric for ranking genes (t Test). Values represent the False Discovery Rate (-log**2**)  Supplementary Data 2
Genes (47): PTX3, RGS5, FSTL4, RUNX1, SLC16A11, CCDC51, AIFM2, PCOLCE2, BRCA1, SEPTIN6, POLE, RALGPS2, PTGIS, FLT3LG, MCM3, PRELP, ARHGAP24, SLC12A2, JUNB, SLC25A37, RUNX1T1, FHL2, CXCL12, MFAP2, H2AC11, RCN2, HCFC1R1, CTSC, PLP2, MAP1B, EMC1, AVPI1, OAS2, EMG1, PTGES, CTNNAL1, RHOQ, BAK1, HOXD9, PMM1, SGK3, SAPCD2, VLDLR, ESCO2, ZHX2, CDH11, LAT

Column: 41467_2018_7987_MOESM5_ESM.xlsx-Gene-Sets-Unnamed_155
Caption: (Weighted), and Metric for ranking genes (t Test). Values represent the False Discovery Rate (-log**2**)  Supplementary Data 2
Genes (45): HELLS, RCN3, OAS3, AJUBA, CDC42BPA, FAM219A, PCLAF, CUL7, MROH1, SAMSN1, NCAPG2, KCNK3, CXCL12, PRRX1, TBX2, RTP3, PTPRS, ERRFI1, H2AC13, LEPROTL1, DESI2, MTUS1, LYPLAL1, RHPN1, CTSE, LRCH2, FLT3LG, POLE2, S100A7A, PDZD8, EPHA2, AMOT, SAT1, CTPS1, ME1, CDH2, EFEMP1, PTGS2, BICDL1, NECTIN3, BRCA2, PDE8A, ZNF264, ZMAT5, MCM4

Column: 41467_2018_7987_MOESM5_ESM.xlsx-Gene-Sets-Unnamed_156
Caption: (Weighted), and Metric for ranking genes (t Test). Values represent the False Discovery Rate (-log**2**)  Supplementary Data 2
Genes (45): BARX1, NLRP2, DIO2, UTP14A, MYD88, MMP2, CYB5B, HEBP1, MYCN, ASAH2, CDH4, AP1AR, AMOTL2, PEG10, MLEC, MCM5, KCTD6, YAF2, H2AC15, PTGS2, LTN1, MFAP1, MTFR2, REP15, LIMK2, RASA2, PRSS16, EREG, SDC1, MEX3B, RXRB, NTMT1, MXRA8, POU3F1, YAP1, PXDN, CTSV, CUL7, LYPD2, OSBPL11, RAB31, CCDC66, BRI3BP, RGS2, FOS

Column: 41467_2018_7987_MOESM5_ESM.xlsx-Gene-Sets-Unnamed_157
Caption: (Weighted), and Metric for ranking genes (t Test). Values represent the False Discovery Rate (-log**2**)  Supplementary Data 2
Genes (44): CTSO, PSMA5, ACTN1, MCM7, SDS, RNF149, RRP1B, RASGRP1, DDX60, HES6, BAMBI, TRMT13, RAB31, SENP7, PPBP, BRIP1, PTN, NELFCD, C9orf40, DCBLD2, ANAPC4, RARRES2, TMEM65, CCN1, ATAD2, PER1, SAMD4B, RGS20, LIMS1, ARHGEF37, MGP, TMEM45B, CLEC4A, CDK2, KDM4B, ERRFI1, ZNF35, FSTL4, OSBPL3, ZBTB18, H2BC3, NAV3, FOSL2, SERPINB1

Column: 41467_2018_7987_MOESM5_ESM.xlsx-Gene-Sets-Unnamed_158
Caption: (Weighted), and Metric for ranking genes (t Test). Values represent the False Discovery Rate (-log**2**)  Supplementary Data 2
Genes (43): SFXN4, QNG1, SERPINA5, CUEDC1, TRIB3, CDK6, RGS2, MCTS1, ATOSA, LIG1, FIGNL2, RRAS, NDRG1, HELLS, RBMS1, FRMD4B, HMGCS1, RGS21, FAM120A, PTPRG, OSTF1, MDC1, DAB2, NCAPH, ESD, PFKFB3, FAM133A, RARRES2, ANGPTL4, KCNF1, SERPINB5, RAB23, PPIL2, SCN2B, CCDC85B, ROBO1, NHLRC3, TSPAN13, GLIS3, RPRD2, TACC1, MPHOSPH6, LITAF

Column: 41467_2018_7987_MOESM5_ESM.xlsx-Gene-Sets-Unnamed_159
Caption: (Weighted), and Metric for ranking genes (t Test). Values represent the False Discovery Rate (-log**2**)  Supplementary Data 2
Genes (42): CDKN2C, GCA, MED8, RAD51AP1, HSD17B11, RAD23B, RBMX, FAM133A, KLHL24, MSN, RPS13, RGS3, PTGS1, PHF10, ESF1, H2BC9, PRKAA2, S1PR3, IRAG2, NPR2, HLA-DRB5, SERPINB3, VPREB3, ZNF296, BTN2A1, HMGN5, ANK2, MTFR2, TMEM218, RNF144A, NFIB, CXCL1, PARP8, PYGL, CCDC88C, DBF4, SLC12A8, RCN3, RDX, SGSM2, RABL6, FUBP1

Column: 41467_2018_7987_MOESM5_ESM.xlsx-Gene-Sets-Unnamed_160
Caption: (Weighted), and Metric for ranking genes (t Test). Values represent the False Discovery Rate (-log**2**)  Supplementary Data 2
Genes (44): MTHFD2, RGS2, KRCC1, PHF2, WNK3, RTN4R, TMEM268, CXCL14, ANK3, SLC19A1, PRKAR2B, DACT2, DCK, FOXI3, CD248, QPCT, SLC29A1, SACS, CCNY, SGIP1, H2BC12, HSPA2, PECAM1, POSTN, ROR2, SGSM3, GRIN3B, IL10RA, FURIN, RGS5, ADRA1D, INTS5, RNF8, PDE6D, MELK, ETF1, INHBA, CDKN3, NOLC1, LSP1, FAM133A, OGN, ATAD2, BUB1

Column: 41467_2018_7987_MOESM5_ESM.xlsx-Gene-Sets-Unnamed_161
Caption: (Weighted), and Metric for ranking genes (t Test). Values represent the False Discovery Rate (-log**2**)  Supplementary Data 2
Genes (44): BUB1B, PHTF2, MYCBP2, SACS, DAP, LY6E, PRKCQ, ARHGAP32, LIG1, MKI67, H2AC20, IRF9, CCAR2, CDT1, SH3BP1, SERPINB1, TALDO1, PIK3CD, LAMB1, SLC37A3, GPATCH4, DDAH1, CA8, RAB11FIP5, ANKRD1, RUNX1, SLAMF8, H2BC14, FYN, POLR3GL, IFT25, CCNYL1, ROBO1, ESAM, CXCL2, S100A10, FAM133A, SLC29A2, SCHIP1, DIO2, EXO1, SCGN, CDCA7, NT5E

Column: 41467_2018_7987_MOESM5_ESM.xlsx-Gene-Sets-Unnamed_162
Caption: (Weighted), and Metric for ranking genes (t Test). Values represent the False Discovery Rate (-log**2**)  Supplementary Data 2
Genes (45): PIK3CG, ACKR3, GPRASP1, RUNX1, ZIC1, MB21D2, MGAT4B, ID2, CENPU, CD24, FRRS1L, NBL1, SPHK1, LAMP2, LY9, FAM133A, H3C1, DAP, SHMT1, TRIM36, SFRP1, CCR5, SERPINE1, KIF11, SCNM1, SCML2, SLC6A8, RAB3B, ANKRD10, MAP3K7CL, PSMD2, GAD2, HMGN5, RIPK2, EZH2, CENPA, BUB3, SLC6A15, SLC18A2, LRP11, SCNN1A, CH25H, PIN1, ASAP1, CALM1

Column: 41467_2018_7987_MOESM5_ESM.xlsx-Gene-Sets-Unnamed_163
Caption: (Weighted), and Metric for ranking genes (t Test). Values represent the False Discovery Rate (-log**2**)  Supplementary Data 2
Genes (44): KIF15, ODC1, ABCD1, SFN, S1PR3, OSMR, MMP12, PMEL, ADRA1D, RNASE2, FAM133A, ID3, DCLK1, LOXL1, MX1, RPS26, CALU, RNF150, NPC2, RAB29, PCYOX1, SLC4A8, GPR180, SFRP2, CYB5R2, DAAM2, CERS6, RPF2, SERTAD1, DTL, CTSF, SLITRK6, GADD45G, H3C2, SDC1, ANKRD16, EZR, MT1F, PLCG2, CENPE, PTGES, DDX11, LYN, CDC42BPA

Column: 41467_2018_7987_MOESM5_ESM.xlsx-Gene-Sets-Unnamed_164
Caption: (Weighted), and Metric for ranking genes (t Test). Values represent the False Discovery Rate (-log**2**)  Supplementary Data 2
Genes (45): OSR1, RSAD2, SERPINH1, GALE, HS1BP3, BRIX1, PLCL2, LCN2, CDC42EP3, HOXA1, SCARA5, SLC5A3, LYST, NTM, SGK3, RASA4, PLEK, RFLNB, CCDC3, CYLD, DDX39A, ANKRD27, NSMAF, MT1G, SLC6A6, FHL1, YPEL2, RADIL, JAG2, RASSF1, DCLK1, CCND1, RPP25L, TAFA2, ID4, RAB2A, SLC39A9, SMTN, CENPF, SGK1, PTPRZ1, CAMK2N1, KIF20A, H3C4, HMGB2

Column: 41467_2018_7987_MOESM5_ESM.xlsx-Gene-Sets-Unnamed_165
Caption: (Weighted), and Metric for ranking genes (t Test). Values represent the False Discovery Rate (-log**2**)  Supplementary Data 2
Genes (45): ANLN, RADIL, SLITRK6, SLAIN1, FAM110A, EDNRB, MT1X, CCN2, SH3GL3, SLC5A7, AQP1, PLTP, H2AC20, RAD51, SDC2, SLC5A4, GP5, DCLK1, PALMD, HLA-DPA1, DEPDC1, GALNT10, MAN2A1, H3C7, CENPH, CDC42SE2, KIF4A, RPF1, IDH1, TAFA3, SFRP4, PLXND1, CYP1B1, SH3BGRL, LGALS8, FBXO5, BMP8B, SUGCT, SMURF1, OAZ1, ZBED3, PLXDC1, CAP2, LAPTM4B, S100P

Column: 41467_2018_7987_MOESM5_ESM.xlsx-Gene-Sets-Unnamed_166
Caption: (Weighted), and Metric for ranking genes (t Test). Values represent the False Discovery Rate (-log**2**)  Supplementary Data 2
Genes (45): AUH, CDCA7L, PARP14, NDNF, HINT3, FAM184A, BSPRY, KPNA2, TAFA3, H4C2, IFI27, SDK1, CYP26B1, MAP2, POLE, RETREG1, RAG2, NAMPT, SORD, SKA3, MT2A, BYSL, DEPDC1B, ANXA2, CPAP, LMAN1, GALNT11, CHRNB2, SMC3, FABP5, SIPA1L2, PAK1, PSMA4, SATB1, PTGIS, DCLK1, CYTIP, SLCO2B1, CGAS, SLC25A25, SNX10, CAPN6, MAP3K7CL, RAET1E, SGCE

Column: 41467_2018_7987_MOESM5_ESM.xlsx-Gene-Sets-Unnamed_167
Caption: (Weighted), and Metric for ranking genes (t Test). Values represent the False Discovery Rate (-log**2**)  Supplementary Data 2
Genes (44): PTPRC, H4C3, SERPINE2, KPNA4, BZW1, ERRFI1, PAM, RAMP3, SSBP1, SOCS3, IKBIP, GALNT7, SMC4, MTHFD1, IFITM3, MAPK1, SNRPN, H4C2, HARBI1, POLE2, SELE, CENPK, PPA1, KNL1, SPANXB1, SPIN2A, TAFA4, TCF19, DCLK1, CDCP1, COX7A1, TIMCC, SLC12A7, DFFA, NUAK2, RCVRN, SMPD3, GABRB3, DTL, ANXA3, CD274, SORL1, CCN1, HOXC8

Column: 41467_2018_7987_MOESM5_ESM.xlsx-Gene-Sets-Unnamed_168
Caption: (Weighted), and Metric for ranking genes (t Test). Values represent the False Discovery Rate (-log**2**)  Supplementary Data 2
Genes (42): CDH10, H4C4, SPCS2, SERPINB3, GAPDH, SLC16A3, CENPL, CA13, SMC3, SNX6, ANXA4, SNAPC5, DDX3Y, DYRK2, TPP1, RECQL4, HMGB2, GAS7, DGKZ, TAFA4, IFT81, FUNDC2, LARP1, APOO, SPTAN1, PRPS2, MAPRE2, SERPINF1, PAPSS1, CBLB, RASA3, FAM162A, PTPRE, GATA3, CYTH1, MYBL1, TPX2, SOCS2, PLPP3, SPARC, H1-1, PHLDA1

Column: 41467_2018_7987_MOESM5_ESM.xlsx-Gene-Sets-Unnamed_169
Caption: (Weighted), and Metric for ranking genes (t Test). Values represent the False Discovery Rate (-log**2**)  Supplementary Data 2
Genes (40): TMEM41A, SPI1, SERPINB4, FAT4, PEA15, GRAMD1A, SPTB, KYAT1, ANXA5, TAFA5, SPOCK1, MYO19, RRM1, NGEF, H4C12, FAM171A1, SLC20A1, LENG8, RCN3, LAMP5, RIGI, REPS2, CENPM, ATAD2, DAAM2, SERPING1, SRP54, ARMCX6, RAC2, SOHLH2, DHRS13, FBXO5, CILP, CDH13, HSBP1L1, RASA4, IL17RA, SOCS3, MAPT, PHLDA2

Column: 41467_2018_7987_MOESM5_ESM.xlsx-Gene-Sets-Unnamed_170
Caption: (Weighted), and Metric for ranking genes (t Test). Values represent the False Discovery Rate (-log**2**)  Supplementary Data 2
Genes (44): RAP2B, DIAPH3, IFT80, H4C13, PIF1, SRSF8, ACTN3, ELAPOR1, RALGPS2, PSIP1, IL6ST, MINDY2, SLC25A15, DEPTOR, SRM, CDH4, PI3, LTC4S, MID1IP1, JMJD6, NCAPD2, SFRP1, MAST3, SPP1, PFN1, SPON1, RFC5, GATA3, FABP5, RFTN2, CCDC124, SLC11A2, ERICH6, SOD2, AP1S2, SSR1, LIG1, CACYBP, ZFAND1, SINHCAF, CAPN7, DAPL1, CENPN, SP1

Column: 41467_2018_7987_MOESM5_ESM.xlsx-Gene-Sets-Unnamed_171
Caption: (Weighted), and Metric for ranking genes (t Test). Values represent the False Discovery Rate (-log**2**)  Supplementary Data 2
Genes (44): METAP1D, SRSF9, SFRP2, SLC22A4, DBF4, PIAS1, AGAP3, OR10H3, ZMAT5, H3C14, TMEM218, CCDC18, PIMREG, MICA, EPPIN, NAF1, CALM1, EMCN, APAF1, DAPP1, SRPX2, SSH3, DEPTOR, SFRP4, PTGS1, NDC80, TCF19, CDR2L, CYP27A1, S100A16, MINDY2, GBP1, LRATD1, LMAN2L, PGK1, RIMS2, ST3GAL6, RARRES1, DLC1, RUNX1, ISLR, RFTN2, SLC26A1, STAM

Column: 41467_2018_7987_MOESM5_ESM.xlsx-Gene-Sets-Unnamed_172
Caption: (Weighted), and Metric for ranking genes (t Test). Values represent the False Discovery Rate (-log**2**)  Supplementary Data 2
Genes (43): GSDME, LYPD2, WNT2, HJURP, SH3BGRL3, RASSF2, RIN1, SSUH2, CDS1, PWP1, SULF1, SSX3, PIK3CD, RGS4, MCM2, FBL, HOXB3, MNT, IRF7, NABP2, CFB, ITM2B, HSD17B11, MINDY2, LMNA, SLC34A2, NDUFS6, CALM2, ACKR1, STC2, SLC38A1, CEP152, GCK, STMN3, PIM2, DNAJC6, CEP85, GBE1, SFRP4, SLC24A3, TPX2, APLP2, DGAT2

Column: 41467_2018_7987_MOESM5_ESM.xlsx-Gene-Sets-Unnamed_173
Caption: (Weighted), and Metric for ranking genes (t Test). Values represent the False Discovery Rate (-log**2**)  Supplementary Data 2
Genes (40): SLC24A3, AGT, SLC35B2, RUNX3, SLC39A8, CGRRF1, PCSK5, DIXDC1, LMNB2, PRIM1, SYNPO, NTM, SPRY2, STK11, FEN1, DBNDD2, MPHOSPH9, WDFY2, DNMT1, IDI2, APOA4, NEK2, LAGE3, SULF1, SCFD2, CEL, CALU, PXMP2, ITM2C, LOXL4, HMMR, STK39, RRM1, PIM1, CWC25, RASSF4, MINDY2, GNG10, PKD2, CEP164

Column: 41467_2018_7987_MOESM5_ESM.xlsx-Gene-Sets-Unnamed_174
Caption: (Weighted), and Metric for ranking genes (t Test). Values represent the False Discovery Rate (-log**2**)  Supplementary Data 2
Genes (41): APP, STK17A, SYCP2L, CLMP, NOX4, SLC39A13, SLIT3, IQGAP3, DOCK5, S1PR1, MT1B, RNASEH2A, GNLY, IQGAP1, BLM, CAMK2D, MINDY2, HSPB7, OR52A1, STARD4, ITPR2, DNAJA4, SOS1, SUPV3L1, RCBTB2, GIMAP4, PIF1, SWAP70, TGFB3, PKMYT1, CCDC80, RAB26, ARAP3, FEZ2, TIMP3, CEP55, DCLK1, GDF15, MLEC, NFKBIA, SCARA5

Column: 41467_2018_7987_MOESM5_ESM.xlsx-Gene-Sets-Unnamed_175
Caption: (Weighted), and Metric for ranking genes (t Test). Values represent the False Discovery Rate (-log**2**)  Supplementary Data 2
Genes (41): ITGB3BP, FHL1, LDAF1, TACC3, APRT, GNPTAB, CEP78, STARD5, SPINT2, PLAUR, TAF4B, RRM2, POGLUT3, MINDY2, RGS10, PKN1, CCDC88A, SOD2, GALNT3, JUND, THAP2, TMEM98, TSPYL5, AGAP1, CAMK2N1, SLC38A9, DPH2, SLC41A2, DNASE1L1, CXCR6, THBS1, CBARP, SGPL1, DBF4, SCARA3, NID2, SV2C, MEDAG, CDCA7L, MT1E, DCN

Column: 41467_2018_7987_MOESM5_ESM.xlsx-Gene-Sets-Unnamed_176
Caption: (Weighted), and Metric for ranking genes (t Test). Values represent the False Discovery Rate (-log**2**)  Supplementary Data 2
Genes (42): TONSL, MAFF, COL9A1, SPARC, CEP68, TCEAL1, MT1H, DTL, KCNK2, CD24, FIGNL1, STXBP3, PLXNA2, RECQL4, NMU, THSD4, CETN3, SSBP2, ZFP36L1, FGFR1OP2, SLC9A2, CCDC97, ACOT13, PLAUR, ANK3, SGK1, AQP4, SCAMP1, RHOG, TCOF1, TAF1C, THY1, SLIT3, THBS2, CARD9, DDR2, ELN, MCM2, KAZALD1, COL1A1, GNRHR, RB1

Column: 41467_2018_7987_MOESM5_ESM.xlsx-Gene-Sets-Unnamed_177
Caption: (Weighted), and Metric for ranking genes (t Test). Values represent the False Discovery Rate (-log**2**)  Supplementary Data 2
Genes (38): DPYSL3, FKBP2, GOT1, NPFFR2, PCLAF, CFH, SLCO5A1, TMED5, NXN, UBIAD1, MT2A, PRIM1, TFEB, UAP1, STXBP4, SPON1, CFLAR, NDRG2, SLC14A1, DEFB124, CDC45, ST6GAL1, SPDL1, KNL1, CMTM3, THY1, MET, RNASE1, CPEB1, ARHGAP21, H4C3, CEP55, PLD3, DUSP4, TICAM2, KDELR3, ASCL2, SERPINB9

Column: 41467_2018_7987_MOESM5_ESM.xlsx-Gene-Sets-Unnamed_178
Caption: (Weighted), and Metric for ranking genes (t Test). Values represent the False Discovery Rate (-log**2**)  Supplementary Data 2
Genes (41): SUCO, DGKD, CFHR1, CCL20, CIP2A, RNASE6, ST8SIA1, MYORG, ST8SIA3, DUSP6, ASB15, CGN, XPA, ANKRD35, SMAD7, PRKDC, DTNA, PLP2, TMC4, PLK2, ELN, MT3, MEX3A, SYNDIG1, TFB2M, GPC3, THRA, SPON2, CASP2, SLC14A1, NR4A3, NTN4, PNMA2, PMEPA1, ARHGAP29, BLM, FKBP4, MALL, RBM25, S1PR1, TEAD4

Column: 41467_2018_7987_MOESM5_ESM.xlsx-Gene-Sets-Unnamed_179
Caption: (Weighted), and Metric for ranking genes (t Test). Values represent the False Discovery Rate (-log**2**)  Supplementary Data 2
Genes (41): ARHGAP5, SLC1A3, KIFAP3, NUDT5, ICAM5, TOB2, TRIM2, STK17B, CDKN1C, FLNB, KIF2C, DHRS9, BCKDHA, CHD6, DUT, CASP6, TNFSF13B, DTNA, EHD4, CCNA2, PLAU, TGM1, RAB11FIP2, PPBP, SLC24A3, CFI, CDR2L, TUBE1, TNFRSF12A, TP53I11, RNF130, GPLD1, MXD4, RPA1, FCN1, TMEM18, PNP, MARCKSL1, SULF1, SUCO, SMOX

Column: 41467_2018_7987_MOESM5_ESM.xlsx-Gene-Sets-Unnamed_180
Caption: (Weighted), and Metric for ranking genes (t Test). Values represent the False Discovery Rate (-log**2**)  Supplementary Data 2
Genes (41): NUF2, MXI1, KLF9, FOSL1, BRI3, BHLHE41, RUNX3, CHEK1, TWIST1, SLC4A4, CRISPLD1, KIF4A, DLG1, PPIF, RPL17, SORCS2, SULF1, CCNB1, MICU2, CDCA7L, ARHGEF16, TPD52, SSPN, POLD3, MAST4, CENPP, ZBTB41, TINF2, CHAC1, E2F1, GALP, TAGLN, GLUD1, SLCO3A1, CBFB, TNFSF4, RASSF2, TRPA1, TMEM106B, ACKR5, USP36

Column: 41467_2018_7987_MOESM5_ESM.xlsx-Gene-Sets-Unnamed_181
Caption: (Weighted), and Metric for ranking genes (t Test). Values represent the False Discovery Rate (-log**2**)  Supplementary Data 2
Genes (42): POSTN, PPP1R15A, TBX2, NUP50, RAD54L2, SUV39H2, TONSL, WFDC1, MAP4K3, SOX9, DMD, SPP1, FRZB, DUSP10, SPHK1, MBOAT2, HS6ST2, FOXC2, CBR3, TMEM106B, ARID4B, LIPA, TAP2, LAMA2, TSC22D4, KIFC1, MYC, TNFAIP2, CCDC90B, TOP2A, CHMP4B, PAPLN, MINDY1, TUBB, CHML, S100A11, RARRES1, RPS6, GPRC5B, AGFG1, CCNB2, E2F7

Column: 41467_2018_7987_MOESM5_ESM.xlsx-Gene-Sets-Unnamed_182
Caption: (Weighted), and Metric for ranking genes (t Test). Values represent the False Discovery Rate (-log**2**)  Supplementary Data 2
Genes (43): THBS1, MED6, TTLL1, PLK4, TOP1, RRAGD, TPSAB1, ZFP37, TAS2R60, CHORDC1, KNTC1, TCF7, PPIC, CCNL1, CCND1, CYP1B1, LOX, SAMHD1, DMKN, STAT5B, ABCB9, TMEM44, IL1R1, FMN2, CRCT1, GPX4, GABRA4, CD163, DUSP9, MYO1F, NUP93, LAMA4, FOXM1, CHMP4C, ECT2, CBX1, TUBA1A, EZR, CDC45, CCN4, ARL3, SPSB1, TRIM6

Column: 41467_2018_7987_MOESM5_ESM.xlsx-Gene-Sets-Unnamed_183
Caption: (Weighted), and Metric for ranking genes (t Test). Values represent the False Discovery Rate (-log**2**)  Supplementary Data 2
Genes (40): VAMP1, DPYS, FRAT2, SAMSN1, MFAP3L, EGFLAM, CHST13, NR0B2, AURKA, ARMCX2, KPNA2, WNT2, MEGF9, OIP5, DYSF, SYNM, RAP1GAP2, TBC1D8B, TFPI, USP46, ST6GAL1, CCNE2, GSTA2, BEX4, TOP2A, TBX3, CBX5, TPSAB1, WEE1, RAD51, RASSF4, SAT1, RTN4R, NELL2, MSN, PPP1CB, LAMB2, LHFPL6, THBS2, PTGS2

Column: 41467_2018_7987_MOESM5_ESM.xlsx-Gene-Sets-Unnamed_184
Caption: (Weighted), and Metric for ranking genes (t Test). Values represent the False Discovery Rate (-log**2**)  Supplementary Data 2
Genes (38): MTMR10, SCPEP1, TM4SF1, TUBE1, SH3BP4, HMOX1, WFDC2, EMP1, CHST14, PTHLH, ARRB1, CEP128, GUCA1A, KCNE4, CCBE1, TGFBI, LAMP2, NFATC3, ST6GALNAC2, EGR1, CHST6, DMXL1, OPRPN, TPR, MR1, CCNF, PPP4C, FTSJ3, VMP1, PTPRB, ORC6, TPSB2, MED16, THY1, RUNX3, MEIS1, FUNDC1, USP9Y

Column: 41467_2018_7987_MOESM5_ESM.xlsx-Gene-Sets-Unnamed_185
Caption: (Weighted), and Metric for ranking genes (t Test). Values represent the False Discovery Rate (-log**2**)  Supplementary Data 2
Genes (41): NFIX, ANOS1, BAK1, CTSD, SCN8A, TIMP1, CITED2, CHST3, PODNL1, OSMR, LAMTOR2, STK10, SELL, PPP4R1, LOXL1, CBX7, XPR1, DNAH2, LMNB1, MCUB, PPFIA3, GYPA, TPR, TPSD1, VTI1A, ADAMTS2, PTPRE, TUBA8, WDR12, EHD1, CCR6, ASAH1, MEIS2, TIMP2, VAMP4, CENPP, THBD, TLL1, TAF13, CMTR2, PRUNE2

Column: 41467_2018_7987_MOESM5_ESM.xlsx-Gene-Sets-Unnamed_186
Caption: (Weighted), and Metric for ranking genes (t Test). Values represent the False Discovery Rate (-log**2**)  Supplementary Data 2
Genes (40): DCAF4, PRIMPOL, CCN2, CSPG4, THBS2, DNM1, PRKD2, VPS13D, GADD45A, LAPTM4A, NINJ1, GZMA, SYNGR1, TFPI2, LPIN1, SCNN1A, HS6ST2, PTX3, PDZD8, ARFGEF3, SELPLG, TRPM8, ZDHHC2, ASB15, MYO19, MET, LIMK2, CLIC3, CHST7, NOCT, TIMP3, TIMP2, EHD4, TSKU, PBK, POPDC1, CRCT1, PPIP5K1, TREM2, RGS16

Column: 41467_2018_7987_MOESM5_ESM.xlsx-Gene-Sets-Unnamed_187
Caption: (Weighted), and Metric for ranking genes (t Test). Values represent the False Discovery Rate (-log**2**)  Supplementary Data 2
Genes (39): SYCE2, TRIM31, ASXL1, NEMF, CILP, DIPK1B, DLGAP4, ELAVL1, PMP22, MGAT4A, WDR4, CD1D, NCAPG2, LGALS9, SERPINB8, TLR4, DSC2, ABHD3, CIT, CLN3, BSDC1, YAF2, PDIA3, PDCD2, MANSC1, TIMP3, WSB1, NLGN1, SYNJ1, COL23A1, EBF1, GAPDH, THRA, CCDC12, PVR, GABRA4, PRMT5, GZMB, TMEM86A

Column: 41467_2018_7987_MOESM5_ESM.xlsx-Gene-Sets-Unnamed_188
Caption: (Weighted), and Metric for ranking genes (t Test). Values represent the False Discovery Rate (-log**2**)  Supplementary Data 2
Genes (40): NLRP1, PIP, PDLIM7, TMOD1, RAD51, SGK1, DDX60, BCAS3, SYT13, TTC3, FST, CHRM2, ECM1, TMEM119, CEP89, MAD2L1, RAPH1, TAF1D, TJP2, PROCR, WEE1, SH3KBP1, DSC3, XPO5, GZMM, WSCD1, PGBD1, CLN8, TRIM59, TPD52L1, ATOH8, GTF2IRD1, DPT, TSHZ1, CD302, MIB1, GAR1, ELL2, LIMA1, CITED2

Column: 41467_2018_7987_MOESM5_ESM.xlsx-Gene-Sets-Unnamed_189
Caption: (Weighted), and Metric for ranking genes (t Test). Values represent the False Discovery Rate (-log**2**)  Supplementary Data 2
Genes (38): ECM1, TRAM1L1, PEX13, GART, THBS1, FST, CITED4, LIPA, ZBED4, NMT2, GRIP2, ZBED2, ELOVL6, TAB2, PYROXD2, MAML1, LIPG, TGFB2, FGD3, CEP128, TYR, FHDC1, TNC, CDC14B, TMEM158, ATP10D, RNF152, TRIB3, JAML, TK1, PSMD2, SFMBT1, RFTN2, TTC4, SPCS3, CCDC14, SH2B3, CLSTN1

Column: 41467_2018_7987_MOESM5_ESM.xlsx-Gene-Sets-Unnamed_190
Caption: (Weighted), and Metric for ranking genes (t Test). Values represent the False Discovery Rate (-log**2**)  Supplementary Data 2
Genes (40): UGCG, TNIK, EFHC1, ANXA5, PNMA5, SRSF6, CCDC18, RRP9, CLU, ARPC3, SLC1A3, TGFB3, TLL1, CCL17, ZNF236, TYROBP, DSG3, ATP1B3, MKLN1, PGAM5, TM4SF1, FST, CKAP2L, HDAC4, NR3C1, MARCKSL1, ECM1, MTUS1, RPS13, GBE1, SLC9A9, ZC3H7B, EMP2, TMEM176A, LMO7, CCL26, TSPAN17, DUSP1, PTPRC, ALG14

Column: 41467_2018_7987_MOESM5_ESM.xlsx-Gene-Sets-Unnamed_191
Caption: (Weighted), and Metric for ranking genes (t Test). Values represent the False Discovery Rate (-log**2**)  Supplementary Data 2
Genes (38): TOP2A, PHF19, CCDC25, CSE1L, CDC20, UBE2QL1, CKS2, SLC2A5, MX1, LOX, MCOLN1, DSG4, ATP6V0D2, ELK3, NUMA1, RUNX1, TNS3, GCLM, WNK3, FOXI3, FST, EPB41L2, ZFP36L1, PLLP, HNRNPAB, AFDN, TSPAN6, BORA, EID2, CRCT1, UGCG, TGFBI, BZW2, PYGB, SLC2A13, TMEM176B, SRSF7, FERMT1

Column: 41467_2018_7987_MOESM5_ESM.xlsx-Gene-Sets-Unnamed_192
Caption: (Weighted), and Metric for ranking genes (t Test). Values represent the False Discovery Rate (-log**2**)  Supplementary Data 2
Genes (38): TOX, DKK3, DRC11, SYCE2, HOXB3, GDNF, CMTM4, FST, CDC25A, QSOX1, SLC31A2, SH3BGR, TOP2A, MEN1, PHLDB2, JAZF1, CLCN5, ZNF419, UGT2B4, STON2, NEIL3, ATP5IF1, ADAMTS4, S100A6, TSPAN6, QDPR, UTRN, PLS1, MMAA, NVL, DSP, CFAP161, CDCA7, FMOD, CCDC34, ESPL1, TNC, LPAR1

Column: 41467_2018_7987_MOESM5_ESM.xlsx-Gene-Sets-Unnamed_193
Caption: (Weighted), and Metric for ranking genes (t Test). Values represent the False Discovery Rate (-log**2**)  Supplementary Data 2
Genes (39): TNFAIP6, SAT1, CLDN18, SHANK3, HPN, TUSC1, EIF4G3, MAD2L1, GJA1, ZNF460, GNB4, RGS4, WWC2, COBLL1, P2RX5, NSMAF, PINK1, GAS7, MMP1, LPIN1, TPX2, ETV5, TMEM97, SGPP1, FAT1, RAB31, CDC25C, UTRN, DYNLT3, UNC5B, WEE1, TGM1, TP53BP2, KCND2, NEK10, CDK1, SLC7A7, TACO1, FST

Column: 41467_2018_7987_MOESM5_ESM.xlsx-Gene-Sets-Unnamed_194
Caption: (Weighted), and Metric for ranking genes (t Test). Values represent the False Discovery Rate (-log**2**)  Supplementary Data 2
Genes (39): PLAC8, CLDN19, NT5C3B, COL16A1, PASK, EIF4G3, MMP7, PRRX1, PAXIP1, ESRP1, SDC1, MALL, WDFY4, TWIST2, SLC9A6, SIN3B, SASS6, MICAL1, CWC25, AKAP8L, CDK11B, USF2, SCML2, GK, HSP90AA1, VPS13C, TPK1, PAWR, TNS1, FGD3, ZSCAN2, RALB, DZIP1L, LRBA, EXO1, GADD45B, TRIP13, LTBP4, TIMP1

Column: 41467_2018_7987_MOESM5_ESM.xlsx-Gene-Sets-Unnamed_195
Caption: (Weighted), and Metric for ranking genes (t Test). Values represent the False Discovery Rate (-log**2**)  Supplementary Data 2
Genes (38): WDR76, CLEC4M, MASTL, OCRL, LRP6, RAD54L, RGS19, FLVCR2, C11orf52, SDC4, TRO, ELK3, SNX2, SPAG1, RALGDS, TLR2, MICAL3, PLCB4, VPS13C, VEGFC, GPR180, MPZL2, COL17A1, CX3CL1, MTUS1, PBXIP1, GADD45B, UBL3, KIRREL1, CDC42EP3, EXOSC9, GMNN, HTR3A, SIX5, TNS3, DZIP3, HAUS1, MAP9

Column: 41467_2018_7987_MOESM5_ESM.xlsx-Gene-Sets-Unnamed_196
Caption: (Weighted), and Metric for ranking genes (t Test). Values represent the False Discovery Rate (-log**2**)  Supplementary Data 2
Genes (39): KLHDC8A, SOD2, PCSK6, MYOG, EXPH5, E2F2, WASL, TM4SF1, SEMA4B, SLC16A6, PLK1, PLTP, MATN3, CDC6, LSS, CLIC3, VOPP1, MID1IP1, ICAM1, IFIT2, GPC1, IL4R, KDM4B, ELK3, MRAP2, CCN4, RPP25L, GADD45B, MIX23, MCM10, COL28A1, MRPL41, BORA, TPM1, ZNF620, RCC1, NFIB, TSPAN2, UPP1

Column: 41467_2018_7987_MOESM5_ESM.xlsx-Gene-Sets-Unnamed_197
Caption: (Weighted), and Metric for ranking genes (t Test). Values represent the False Discovery Rate (-log**2**)  Supplementary Data 2
Genes (39): SEMA4C, PLK2, E2F8, TRPT1, GADD45B, ZBED3, VCAM1, TIMP3, PRSS22, SPDL1, HAGHL, CDC7, MKI67, TSPAN7, ID2, COL5A3, WFDC3, TTK, RHOA, AXL, CCND1, WASL, ELOVL7, NEIL3, PDCD4, MCM6, HOOK3, MRPL19, SP140, PIH1D1, TPM2, GPD2, XIRP2, LTBP4, EXT1, CLIC5, THBS1, SLC25A12, COL2A1

Column: 41467_2018_7987_MOESM5_ESM.xlsx-Gene-Sets-Unnamed_198
Caption: (Weighted), and Metric for ranking genes (t Test). Values represent the False Discovery Rate (-log**2**)  Supplementary Data 2
Genes (37): MAP3K20, TWIST1, CDCA2, RP2, TUBA4A, CLN6, PARP14, F3, MSI2, SLC39A11, SLC27A3, GPN1, PMEPA1, SYK, GADD45B, RIN2, GASK1B, EMB, DENND2B, VDR, CCN5, MKNK2, IDI1, CDK1, MCM7, ANO1, CLPTM1L, LUM, EBF1, CCHCR1, SERPINB1, COL24A1, HS3ST6, CERT1, HROB, PDE3B, FLYWCH2

Column: 41467_2018_7987_MOESM5_ESM.xlsx-Gene-Sets-Unnamed_199
Caption: (Weighted), and Metric for ranking genes (t Test). Values represent the False Discovery Rate (-log**2**)  Supplementary Data 2
Genes (38): FAM107B, PDE4DIP, HEYL, GREM2, CLN8, TYMS, NHERF1, CDCA3, ZNF157, VCAN, RIT1, DSCC1, POLA2, HDHD5, SHISA2, CCL20, WNT5A, TMEM9, MCM8, MAGI1, EMB, SERPINB2, MTDH, PLAAT1, SASS6, IGFBP4, GADD45B, TCN1, EBI3, COL4A5, ITGA11, IER3, TBXAS1, LXN, MGP, PFKFB1, PMEPA1, MLF2

Column: 41467_2018_7987_MOESM5_ESM.xlsx-Gene-Sets-Unnamed_200
Caption: (Weighted), and Metric for ranking genes (t Test). Values represent the False Discovery Rate (-log**2**)  Supplementary Data 2
Genes (36): GRK6, TMSB4X, GNAS, ADAM33, EDN1, RAD54L, GFPT1, MUC1, COL4A6, IGFBP2, HYAL1, LYRM2, FILIP1L, CCNA2, SOX12, ZNF469, XCL1, CLSPN, FAM111A, SERPINB3, RNASE1, POLR2L, TYRO3, PDK4, MELK, WNT2B, GAA, COL5A1, TLR1, SRD5A1, ZNF195, ZKSCAN7, EMILIN1, CDCA7, ADGRD1, IFI44

Column: 41467_2018_7987_MOESM5_ESM.xlsx-Gene-Sets-Unnamed_201
Caption: (Weighted), and Metric for ranking genes (t Test). Values represent the False Discovery Rate (-log**2**)  Supplementary Data 2
Genes (35): CDCA7L, UBE2C, ZNF93, TLR2, DACT1, SYAP1, ARSG, RNASE6, HOXC8, IGFBP5, CCNB1, COL7A1, SERPINB5, GFPT2, NIPA1, MAB21L2, TNF, PIAS2, INPP5D, GRPEL2, HLA-DQA1, MSMO1, KLHDC8A, EFHD1, FAM111B, RAB23, MXI1, CLU, IFIT1, LRR1, WNT5A, CDC7, BAIAP2L1, EMILIN2, MLLT11

Column: 41467_2018_7987_MOESM5_ESM.xlsx-Gene-Sets-Unnamed_202
Caption: (Weighted), and Metric for ranking genes (t Test). Values represent the False Discovery Rate (-log**2**)  Supplementary Data 2
Genes (31): CMTM7, TNFAIP2, MYEF2, COL8A1, MMP1, TNN, TMOD2, SESN2, PIAS3, GRWD1, IFITM3, KIF24, EMILIN2, HELZ2, MFAP2, CCNB2, MAGED1, APOO, FAM3C, CSN2, CCND1, KDM6A, PRC1, RPA2, GFPT2, CDCA8, SREBF1, MCU, EFNA1, MKI67, ANOS1

Column: 41467_2018_7987_MOESM5_ESM.xlsx-Gene-Sets-Unnamed_203
Caption: (Weighted), and Metric for ranking genes (t Test). Values represent the False Discovery Rate (-log**2**)  Supplementary Data 2
Genes (30): CNN3, SESN3, CRYL1, CORO2A, EMP2, RSU1, PIAS4, DNA2, HROB, MTFR2, GUCY1A1, EFR3B, HASPIN, TP53I11, IFNA2, VWA5A, PRELID1, MZF1, OR13A1, ATP11A, VAMP1, KIF20B, ARMCX6, CENPU, CDH11, NQO2, SSX2IP, TNFAIP3, MAGED2, CCND1

Column: 41467_2018_7987_MOESM5_ESM.xlsx-Gene-Sets-Unnamed_204
Caption: (Weighted), and Metric for ranking genes (t Test). Values represent the False Discovery Rate (-log**2**)  Supplementary Data 2
Genes (28): N4BP2L2, SFN, PRKDC, COTL1, TNFRSF1B, ZFC3H1, IFT80, MAN2A1, TPM3, PIK3C2B, NRM, SPATS2L, TMEM63B, VHL, CDH2, PLAU, ENPP2, S100A10, DHX58, CNOT2, GBP6, EGFLAM, DSCC1, CCND3, MMP1, MT1X, PIMREG, GSR
